Paper: PMC8687630
Source: Rummagene, which extracts columns of genes from supplementary tables. Genes are given as human symbols even where the study used another organism, and not in the table's order.

Column: ijgm-14-9931.nxml--Symbol
Caption: ribosome biogenesis in eukaryotes, cell cycle, RNA transport, DNA replication, RNA degradation (Figure 3B). **Table 4**  Top 10 Genes in Network Ranked by Degree MethodNOP56FBLNOP58WDR12WDR3MYCNIP7PES1NOP14WDR43
Genes (10): NOP58 MYC WDR12 WDR43 NIP7 NOP14 FBL NOP56 PES1 WDR3
